Gene lists read by software from the paper's tables and supplementary files (Rummagene). Names were converted to human gene symbols, whatever the organism studied; row order is not kept.

Genes (17): GCKR TXNDC15 LHB AZGP1 CRLF1 TIE1 ECM1 PATE4 DNAJB12 FOXO3 CADM1 NEGR1 MANF YWHAB MST1 ANXA2 DLK1
Column: 42003_2023_5737_MOESM3_ESM.xlsx-S2-Power-AAM-Unnamed_1
Caption: and ANM, we identified cis-pQTLs from six proteomic GWAS (Sun et al.7, N = 330**1**)  Supplementary Data 1-32

Genes (16): ARL3 PNP PPA1 LCT ADAMTS13 PLXNA1 ITPKA GCKR TYMP ADH5 ADH4 ADH6 DNER CPNE1 TNFRSF17 BPIFB1
Column: 42003_2023_5737_MOESM3_ESM.xlsx-S3-Power-ANM-Unnamed_1; 42003_2023_5737_MOESM3_ESM.xlsx-S8-F_statistic-ANM-Unnamed_4; 42003_2023_5737_MOESM3_ESM.xlsx-S14-Steiger_MR-ANM-Unnamed_1
Caption: and ANM, we identified cis-pQTLs from six proteomic GWAS (Sun et al.7, N = 330**1**)  Supplementary Data 1-32

Genes (1159): POGLUT3 HEXIM2 CHL1 PLEKHA1 KIAA1549L IGFBP3 IGFBP2 PLCG1 PTX3 C5 DLL4 PCSK2 KIR2DL4 CTSL CDH17 NTRK3 EPHB6 CCL7 ADAMTS15 KL CMPK1 IGF2R QSOX1 TPST2 C8G OVCA2 ABLIM3 ST6GALNAC6 FKBP4 LILRB1 SHBG ANGPT2 EIF1AD RRM1 MGP ARRB1 MTRF1L SPINT2 CTSO CSK SPON2 LGALS3 CD109 CD160 GLCE ARFIP1 SEMA4D NRXN3 CXCL16 CALCOCO2 NCAN NID2 CST3 CFH DAPK2 PTGFRN SMOC2 AOC1 ATXN3 SEMA6B PTGR3 PCSK9 GLRX3 UBASH3B CLN5 DKK1 B4GALT1 MMP7 IL11RA DNAJB6 RET FCRL3 OLFML3 CXCL6 PSAPL1 SMPDL3A REG1A PMM2 LEP LILRB5 ANXA1 VOPP1 IGFBP5 SMAD1 RAB22A BPI SPINK7 SCARF1 TIMP3 NPL DUT DCTD RNASE2 RNASE4 CCN5 CA8 SIAE COL15A1 BLVRA CACNA2D3 ALPP KLK11 SERPINA12 SERPINA4 BRSK2 SELPLG HDGFL3 GLRX REG3G SELL GAA RTN4R GRAP2 TCN1 TFF2 CCL23 DSG2 BCHE LCN2 SDF2 TNFRSF11B MRC2 IGLON5 CNTN4 IL27 TGFBI CCDC134 C3 CHST9 CST1 APOE SERPINB1 HTRA1 SH3BP2 AKR1B1 UST SNAP29 CCN4 VWA2 ANTXR2 DNAJB1 OXT CD55 PCOLCE2 CA6 ULBP3 LPA ITPKA DDX19B MANSC1 DDT MPG ALKBH3 NQO2 ADGRF5 FSTL4 AGRN AFM WFIKKN2 SELP CD300C DLK1 PAPPA DNER NT5C3A LYZ ERAP2 FBLN5 LAMC2 KCNAB2 GSN CRYZ MAPK8 HHIP CPXM1 FUT5 EGF PPA2 LGALS9 KNG1 DPY30 C7 TES MATN4 MPO ECHS1 STIM1 MANF CAT DARS2 TFPI ZYX IGFBP4 IDUA ALDH1A1 SIRPA RNASE6 DNAJB11 ETFA TEK MMP12 TCL1A PATE4 CRKL FETUB ADH1A LDLRAP1 POMGNT2 GFRA2 C1QC KREMEN1 ADH7 NCAM1 GP6 PCBD2 PNLIPRP1 UXS1 PILRA DTD2 IL2RB BMP7 CD300E SPARCL1 CD177 NAGPA CCL27 PENK MGAT4B TBCE EPHA1 CCL18 SAR1A NOTCH1 SULT2A1 VTA1 IL16 FOXO3 CTSZ HDHD3 APOA4 COCH CNTN1 S100A4 CTSF ANGPTL3 GNLY CHIT1 FH PGLYRP2 FBP1 CD40 GSR ACP5 RPN1 SNX1 AHSG CFHR1 CD5L AMY2B ISOC1 FUT3 ECM1 SERPINF1 LECT2 NAXE NTM B3GLCT SEZ6L FGL1 VIM ALDH3A1 BMP10 IL27RA CNTFR CADM1 QPCT GM2A APOF HSP90B1 LEPR POSTN OMG DNAJB12 ARHGAP45 ANGPTL1 LY9 BDH2 NDST1 WFDC2 CCN2 APOBEC3G CEACAM8 FCN3 NRP2 CCL21 CASS4 ESS2 CRAT SPINT1 TGFB1 ADAMTSL2 ADH1C ARL3 SEMA4C THBS2 SHANK3 PI3 KLC1 MYOM2 CLEC11A FCER2 SERPINA9 GALP GDF15 CD7 CYTL1 CCL20 HGF ASAH2 BTNL8 NMT2 MINPP1 REG1B MIF SNX8 CCL16 AP1G2 VEGFA FUT8 IRF3 EDAR RRM2B CFHR3 PROC FABP1 FAM171A1 CXCL1 NAAA MMP3 LILRA6 IDI2 EGFR KDR ADI1 FLRT2 HSPG2 CDNF DPT RPS6KA1 RGS18 KLKB1 DTD1 EFNA3 REG4 CD4 IL17RB HSD17B14 UPP1 REN PF4V1 RPL12 B4GALT2 CCL28 ROR2 FAM171B ARSB SWAP70 ITIH3 TNFAIP6 ESAM CST7 B3GALT6 UROS LMAN2L WFIKKN1 RTN4IP1 PRDX6 NUCB1 RBP1 SARS2 GSTO1 KITLG C1QTNF9 IVD RAB1A PPID CLMP CRYGD ST3GAL1 LGMN S100A16 CHST12 PCSK1 RIPK2 APCS GALNT13 PEBP1 ANXA2 CA1 UNC5B CD59 CLSTN2 PDK1 AFP GAS6 CCL4 GATM SUMO3 CNDP1 NLGN2 AZGP1 HP TNFRSF21 CSTB IL1R2 SERPINA5 BPNT2 PFKM SLITRK5 KLK6 TNFAIP8 NUDT5 ARHGAP1 WFDC5 LRP8 IGSF8 PPP1R14A ALDH3B1 AP2A2 APP CADM3 MFGE8 LILRA4 SVEP1 INSL5 CXCL12 PARK7 PLAT FCRL1 CCL15 HDGF PTHLH CD46 PLEKHA7 SNUPN CD14 CSGALNACT2 TNFSF8 AKR1A1 AMBP CCL5 SRA1 LAG3 GCA CXCL5 CCL17 NCR1 ANG RARRES1 RSPO4 ANXA5 TMEM106B CFL2 MAPK9 PTN NMB TAPBPL LRRC15 EPHB2 RECQL CAPN2 C1orf198 CINP MMP9 GPCPD1 ESD APLP2 PDGFRB DYNLL2 FCRL6 CA10 ARHGAP25 XCL2 SCUBE1 CLEC3B ADH5 APOA1 LCT PTEN CA3 SF3B4 DNPH1 SBDS APMAP CLINT1 TIMP2 ART3 EPHA10 TNFAIP3 SNCA IL1RN SEMA5A MSMP SCUBE3 CRISP2 SYT11 LRRC4C DPEP1 CRTAC1 SIRPB1 HADH FN1 FAM3D SERPINA3 PEAR1 KRT20 FGF7 USP8 DECR1 EPHB4 KRT5 DPEP2 MMP13 SAA1 TIE1 PNLIPRP2 SPOCK2 PSG5 IL12B SLITRK6 WFDC1 WIF1 KLK8 UROD PRSS27 POR ADH6 CTSB DSCAM LGALS2 EVA1C PLAUR HAGH LAYN AGRP TIRAP MGAT2 FOLH1 ENO1 MBL2 CPB1 TEC TNFRSF11A FRZB ACE RSPO1 B3GAT3 KLK12 TRIL YWHAB PCYOX1 SMAP1 ARG1 MIA DNAJB14 TPSAB1 CREB3L4 CRELD1 TMEM132B GLRX2 FAM234B PLEK LRIG3 ACHE PDCD1LG2 MAN2B2 QPCTL KLK14 COLEC11 COMP FLII SH3BGRL2 RARRES2 GP1BA MANBA PNLIP MCF2L TNFRSF10B SERPING1 LILRA5 NPNT PSMD9 LIPN APOL1 ERAP1 CA11 FCGR2B CLIC5 ADAM19 TNFRSF1B CRISPLD2 MANEA MYOC CBLN1 TXNDC15 BPIFB1 ACAN RBP4 PXDN KLRK1 FAM3B PROK2 CNPY3 GZMK MCAM AKR7A2 HIBCH F13B IGFBP1 PTGDS IL18RAP IL17RA IL18R1 IBSP INPP5B MDK LDHB ABO ERBB3 SPINK6 COL6A2 VAV1 COL3A1 LILRB2 GHRL AMY1A ADAM23 IL17RD EPB41 LARGE1 NADK PNP CDON NTN1 ADAMTSL1 CHST11 PSMB1 B3GNT8 ENPP6 SIGLEC12 F11 FABP4 ROR1 ACAT2 LBP CELA2A ANGPTL4 NPPB APOB ISG15 DCBLD2 CDH5 PTGES2 ENG PLCG2 CST2 MXRA7 NPTXR CD200R1 ISLR2 BTC ADH4 SERPINE2 VWC2 PLXNB2 PLXNA1 MYORG ALPG LGALS3BP CCNH HEXIM1 IL15RA MCEMP1 NID1 CYRIB PCSK7 FSTL1 TTL NAPG PLXNA4 CBR1 ANGPT1 TCEA2 CCL8 FTCD ICAM5 NRCAM ALOX15B ASPH EDIL3 C4BPA PDGFD PCNP VTN CCM2 PTPRS GOLM1 GP5 NRP1 FCMR PIP TLE5 ADIPOQ CHGB JAM3 NEK7 PPA1 GCLM TNFSF10 ADAM12 CSF1R CASP3 UNC5D CBR3 CPA4 NELL1 CPNE1 IL6R PLAU STAT3 F7 SOD3 SIGLEC7 PDLIM1 LCN1 NTN4 PDIA3 IL5RA CHGA HNRNPAB BIN1 CX3CL1 UGT1A6 GHR CNTNAP2 ADGRE2 LRP11 SPINK5 POFUT1 CDCP1 NFASC GDI2 CBLN4 ANXA11 SORCS1 TIMP4 SLAMF7 TF ALDOC OLFM1 ST3GAL6 CD274 ADA2 TRIP10 ADM ZG16B CHST15 FMOD SPATA20 ITGA2 TGM4 VIT EFEMP1 PLA2G12B C1QTNF5 GXYLT1 CST5 IL1R1 SPINK2 SEMA3G IL12RB2 CTSC ECH1 CAPG TYMP TREM1 LEAP2 MASP1 PCBD1 NPTX2 IL22 NPTX1 AZU1 SLAMF6 F5 CTRB1 OSMR IGFLR1 ZG16 NDE1 MAPKAPK2 CPZ KYNU SCARF2 PKDCC HEXB FCGR2A CCS FHIT IL7 CHI3L2 CHAD MET BID MDH1 OSCAR DBNL TMEM132C CPLX1 GNPTG TMEM132A SERPINA10 CCL4L1 PRCP CYB5A ENTPD6 DLK2 HJV COL6A1 GMPR2 CCL3L1 LTF CD58 PKP2 PTPRU HAVCR1 THYN1 WWOX B3GNT2 SEMA3E TEPSIN CXCL11 IGFBP7 ESM1 PCOLCE CCL25 TPM4 SELE GZMB PMVK LILRA3 CSRP1 IL36R S100A14 HRG NUDT9 PGM1 CRP AOC2 SERPINH1 TBCB PRKCSH BTNL9 TNFRSF1A TNFSF13B FGF2 DKK3 LSAMP TFF1 GNPNAT1 FCN2 GPNMB CD200 HBZ FLT4 CNTN5 GAS1 PRSS22 IL1RAP ENPP5 MXRA8 TCN2 ADAMTS13 IL33R BST1 SERPINA1 ATP1B2 MTHFS F2 SIGLEC9 BDNF SERPINA11 ACVRL1 GLTPD2 PPIE TPST1 LYPLAL1 ARB2A MSMB SHH GNMT MYZAP A4GNT SEMA4A IL7R PLXNC1 HK2 LDHA FAH FGG ADAMTS5 CPOX GPC5 ANKRD27 BLVRB PYY RETN JAML LGALSL NUDT2 TNR FER ART4 CRTAM GFRA1 RNASE1 CSF1 RAD23B HYAL1 NAGK PPCS GALNT16 S100A12 GGH TMEM132D PSME1 GUK1 DEFA5 SPON1 FKBP1B MAN1A2 NUDT1 PTK7 ADH1B C1orf56 TREML1 CNP ARHGEF25 MGAT1 SMOC1 CFHR4 CREG1 RAD1 LHB S100A7 SHMT1 FKBP2 C1QL1 KLK10 PRKCA HS6ST1 FAM177A1 RAB6B IL12RB1 BPIFA2 SERPINB8 NEGR1 SLITRK3 ACP1 TNFRSF6B ITIH5 METAP1 MUC16 TMEM190 HAVCR2 RNPEP SEPSECS FCN1 CD209 LGALS4 GSTM3 PDCD5 TNFSF12 CHST4 SPINT3 CTRB2 NBL1 THBS4 TFPI2 ICOSLG IL18 CDHR5 CFI CST4 H6PD NME2 PHPT1 CALCB CCL22 SPINK4 CTSD GSTP1 MMP8 CD300A DCLK1 PPIL1 ANXA4 BPHL AK1 OLA1 SECTM1 CCL14 CHI3L1 RSPO3 ENDOU FJX1 FGFBP3 CNTN2 SCO2 TXNDC5 GCKR AGT PON1 VSIR RNASE3 SFRP1 CTSS SFRP4 IL6ST CCL3 SERPINB13 NEO1 XRCC4 FAS NCAM2 BOC SIGLEC6 PLG PMEL HOMER2 STAMBPL1 COL18A1 VWF CA13 XXYLT1 DNAJB4 EGFLAM B4GALT6 CRNN ASIP EBI3 IL23R PIGR NLGN1 FAM151A GKN2 PDCD6IP SERPINF2 ENTPD1 SFTPB ACADVL HGFAC PREP CLEC1B PTPN9 RAB31 RCAN1 SYK IGLL1 HDHD2 RGMB BCAN MAN1C1 C9 CHRD RPE IL10RB DPP7 PGLYRP3 PDLIM4 MARK3 PSG3 GFER ENTPD5 FBLN1 MANSC4 OBP2B SIRPG PGLYRP1 NECTIN4 CD72 MFAP2 TNFSF14 IGDCC4 CHST1 SPINK1 TXNL4B SERPIND1 KLK13 WARS1 POFUT3 PDE5A ADSS1 PRXL2A CD33 GRN MAPK13 CFHR5 LPO MPPED2 CRLF1 ADAM22 FCGR3B CPQ SCG3 PSG4 CD48 KLK7 LMNB1 BTD CD8A SIGLEC14 CCDC126 CPB2 MMP10 CR2 GRAMD1C LRP12 RELT ASRGL1 HPSE CEL IFNLR1 KPNA6 DEFB1 GGPS1 PSAP TREML2 NT5C TNFSF11 SERPINB4 NT5DC3 ARF4 CRIPTO DDX19A NPPA HPCAL1 STX7 PECR SMPD1 ICAM1 GFRAL MMP1 SCARA5 CLPS PLA2G2A CRYBB1 MST1 LYPD3
Column: 42003_2023_5737_MOESM3_ESM.xlsx-S4-MR-AAM-Unnamed_1
Caption: and ANM, we identified cis-pQTLs from six proteomic GWAS (Sun et al.7, N = 330**1**)  Supplementary Data 1-32

Genes (18): PATE4 DLK1 MST1 GCKR ANXA2 TXNDC15 MANF DNAJB12 CADM1 LHB AZGP1 TIE1 CRLF1 YWHAB NEGR1 ECM1 WARS1 FOXO3
Column: 42003_2023_5737_MOESM3_ESM.xlsx-S5-F_statistic-AAM-Unnamed_4; 42003_2023_5737_MOESM3_ESM.xlsx-S13-Steiger_MR-AAM-Unnamed_1
Caption: and ANM, we identified cis-pQTLs from six proteomic GWAS (Sun et al.7, N = 330**1**)  Supplementary Data 1-32

Genes (18): SEMA3G MST1 HPGDS FOXO3 AZGP1 DNAJB12 ANXA2 MANF GCKR YWHAB DLK1 NEGR1 PATE4 TXNDC15 LHB RMDN1 TIE1 ECM1
Column: 42003_2023_5737_MOESM3_ESM.xlsx-S7-Susie-AAM-Unnamed_1; 42003_2023_5737_MOESM3_ESM.xlsx-S15-Reverse_MR-AAM-Unnamed_2; 42003_2023_5737_MOESM3_ESM.xlsx-S31-Drug-AAM-Revision_Table3A_Drug_target_for_MR-prioritized_proteins_and_AAM_With_OpenTarget; 42003_2023_5737_MOESM3_ESM.xlsx-S31-Drug-AAM-Supplementary_Data_31_Drug_target_search_for_MR-prioritized_proteins_for_AAM_source_OpenTargets
Caption: and ANM, we identified cis-pQTLs from six proteomic GWAS (Sun et al.7, N = 330**1**)  Supplementary Data 1-32

Genes (15): ADH5 GCKR TNFRSF17 PPA1 TYMP ADAMTS13 DNER PLXNA1 PNP ADH4 LCT LY9 ARL3 ADH6 CPNE1
Column: 42003_2023_5737_MOESM3_ESM.xlsx-S11-Susie-ANM-Unnamed_1
Caption: and ANM, we identified cis-pQTLs from six proteomic GWAS (Sun et al.7, N = 330**1**)  Supplementary Data 1-32

Genes (15): LY9 GCKR PPA1 ADH4 ADH5 PLXNA1 ADAMTS13 TYMP DNER PNP LCT ARL3 CPNE1 ADH6 TXNDC15
Column: 42003_2023_5737_MOESM3_ESM.xlsx-S16-Reverse_MR-ANM-Unnamed_2
Caption: and ANM, we identified cis-pQTLs from six proteomic GWAS (Sun et al.7, N = 330**1**)  Supplementary Data 1-32

Genes (13): DNAJB12 HPGDS GCKR ANXA2 SEMA3G AZGP1 PATE4 LHB FOXO3 DLK1 RMDN1 YWHAB NEGR1
Column: 42003_2023_5737_MOESM3_ESM.xlsx-S19-Two_Step-AAM-Unnamed_1; 42003_2023_5737_MOESM3_ESM.xlsx-S21-MVMR-AAM-Supplementary_Data_21_MVMR_using_colocalization-prioritized_proteins_childhood_BMI_and_AAM_Significant_effects_are_highlighted; 42003_2023_5737_MOESM3_ESM.xlsx-S27-Fuma-AAM-Supplementary_Data_29_Results_of_gene_set_enrichment_analysis_GTEx_v8_using_FUMA_for_colocalization-prioritized_proteins_for_AAM; 42003_2023_5737_MOESM3_ESM.xlsx-S27-Fuma-AAM-Unnamed_1
Caption: and ANM, we identified cis-pQTLs from six proteomic GWAS (Sun et al.7, N = 330**1**)  Supplementary Data 1-32

Genes (6): DNER PLXNA1 TYMP ADAMTS13 CPNE1 ARL3
Column: 42003_2023_5737_MOESM3_ESM.xlsx-S22-MVMR-ANM-Supplementary_Data_22_MVMR_using_colocalization-prioritized_proteins_adult_BMI_and_ANM_Significant_effects_are_highlighted
Caption: and ANM, we identified cis-pQTLs from six proteomic GWAS (Sun et al.7, N = 330**1**)  Supplementary Data 1-32

Genes (19): ANXA2 LHB GCKR NEGR1 YWHAE FOXO3 SEMA3G CHUK HNF1A HLTF IKBKB PGK1 YWHAB YWHAH DLK1 DNAJB12 FKBP4 NDUFAF1 PRKCD
Column: 42003_2023_5737_MOESM3_ESM.xlsx-S25-GeneMania-AAM-Unnamed_1
Caption: and ANM, we identified cis-pQTLs from six proteomic GWAS (Sun et al.7, N = 330**1**)  Supplementary Data 1-32

Genes (33): HLF HLTF NDUFAF1 PATE4 S100A10 RMDN1 ECSIT NIPSNAP2 PGK1 FOXO3 CARD9 DYSF GCKR IKBKB ANXA2 HNF1A YWHAE DNAJB12 KRT6B FKBP4 YWHAB SEMA3G AZGP1 NEGR1 PRKCD CDKN1B MAP3K6 YWHAH DLK1 CHUK LHB HPGDS TNFAIP3
Column: 42003_2023_5737_MOESM3_ESM.xlsx-S25-GeneMania-AAM-Unnamed_11
Caption: and ANM, we identified cis-pQTLs from six proteomic GWAS (Sun et al.7, N = 330**1**)  Supplementary Data 1-32

Genes (16): PDE6D UNC119B TYMP CPNE4 SEMA6D ARL2BP DNER INA PLXNA1 F8 ADAMTS13 VWF CPNE1 PLXNB1 ARL3 LCT
Column: 42003_2023_5737_MOESM3_ESM.xlsx-S28-GeneMania-ANM-Unnamed_1
Caption: and ANM, we identified cis-pQTLs from six proteomic GWAS (Sun et al.7, N = 330**1**)  Supplementary Data 1-32

Genes (27): ARL2BP VWF PDLIM7 DNER UNC119 ARL3 F8 LHX6 LCT CCDC7 RP1L1 CPNE1 INA DNAAF9 PDE6D UNC119B NRP2 TBL1X TYMP SEMA6D RP2 CPNE4 SLC5A1 PLXNB1 HOXC11 ADAMTS13 PLXNA1
Column: 42003_2023_5737_MOESM3_ESM.xlsx-S28-GeneMania-ANM-Unnamed_11
Caption: and ANM, we identified cis-pQTLs from six proteomic GWAS (Sun et al.7, N = 330**1**)  Supplementary Data 1-32

Genes (7): DNER CPNE1 LCT ARL3 TYMP PLXNA1 ADAMTS13
Column: 42003_2023_5737_MOESM3_ESM.xlsx-S30-Fuma-ANM-Supplementary_Data_30_Results_of_gene_set_enrichment_analysis_GTEx_v8_using_FUMA_for_colocalization-prioritized_proteins_for_ANM; 42003_2023_5737_MOESM3_ESM.xlsx-S30-Fuma-ANM-Unnamed_1
Caption: and ANM, we identified cis-pQTLs from six proteomic GWAS (Sun et al.7, N = 330**1**)  Supplementary Data 1-32

Genes (18): PPA1 LY9 TNFRSF17 ADAMTS13 GCKR DNER BPIFB1 C4B ADH5 ADH4 PNP LCT ITPKA ARL3 TYMP CPNE1 PLXNA1 ADH6
Column: 42003_2023_5737_MOESM3_ESM.xlsx-S32-Drug-ANM-Supplementary_Data_32_Drug_target_search_for_MR-prioritized_proteins_for_AAM_source_OpenTargets
Caption: and ANM, we identified cis-pQTLs from six proteomic GWAS (Sun et al.7, N = 330**1**)  Supplementary Data 1-32

Paper: PMC10771430
